Paper: PMC11065953
Source: Rummagene, which extracts columns of genes from supplementary tables. Genes are given as human symbols even where the study used another organism, and not in the table's order.

Column: ab-23-0427.nxml-Table_5-microRNA_target_gene
Genes (8): EXOC4, PYCR1, GPAM, CYP51A1, ACSL6, ST8SIA3, PLPP6, ESR1
